Paper: PMC9581169
Gene lists read by software from the paper's tables and supplementary files (Rummagene). Names were converted to human gene symbols, whatever the organism studied; row order is not kept.

Column: DataSheet_1.csv--Name
Caption: 2038 DEG of which 861 genes were up-regulated and 1177 genes were down-regulated ( **S. Table 1**)  List of 2038 DEGs identified by meta-analysis  Click here for additional data file
Genes (2028): NCR3LG1, LTBP3, F5, PLIN3, PSEN2, EIF4ENIF1, TLR6, RBM14, RPL10A, TAP1, RIT1, ARRDC2, BNIP2, TCN1, ARMCX2, TSPAN5, IMMT, CMC2, TIPE1, GEMIN4, IFI35, L3MBTL2, OFD1, AKIRIN2, TTC27, AARS2, TNIK, DESI2, ARIH2, CR1, RPL9, AKIP1, RAI1, ZBED5, ANKRD9, SMIM3, CTSS, COX19, EXOSC4, EMD, FBXO21, SLPI, RSPO2, RBBP7, TATDN3, GLS, RBMS1, MCM3AP, DMTF1, SFSWAP, DHX15, USP6NL, PCGF6, ATL2, AKAP17A, ATP2A3, HYLS1, MEN1, LRIG1, MPHOSPH10, SACM1L, BAG3, KIF5C, TARP, NCBP2, GNS, FRAT2, SPECC1L, RBM17, S100A12, CLASRP, SHPRH, PARP1, SLC15A3, ASNS, EXOSC10, TPMT, LIN7A, TOP3B, USP15, ZNF567, TDRD9, ZFP90, ATL3, C1GALT1C1, ARK2N, SPTAN1, ARPC1B, RHOT1, CUL4B, ZNF148, DCUN1D1, PASK, MTR, RBM12, GPR18, STEAP4, UBR2, RUNX3, ST6GALNAC6, PABPC1, MAP7, GPATCH1, GLOD4, ZNF329, FLOT2, NGDN, GPD2, PHAX, ZC3H14, SLC2A9, MNDA, TMEM63A, LGALS9, WDR82, OASL, HLA-DPB1, RABGGTB, NR2C1, RNF135, CIRBP, ABHD15, SNX3, LRRC25, WWC3, TSHZ1, EMILIN2, DNASE2, FKBP14, IFI27, DNHD1, RRAS, SMC2, CYTH4, SLAIN1, RNF4, SEC23A, TYW3, TSPYL2, RPL23A, LEAP2, TBPL1, SRSF2, WDR11, NAA25, CR2, CD2, TRAF6, EEF1A1, BACH2, LZTFL1, HEATR5B, OGFOD1, TNFAIP8, TNRC6A, SAMD14, ZNF430, PIK3R1, ENOSF1, BAG4, AIRIM, STIM2, PCID2, FCF1, RLIG1, INTS5, EXOC6, PSMB8, PPM1K, BATF2, ZC3HC1, MIER1, WDR91, DMAP1, SMARCE1, CASZ1, MGST3, ANO9, TIMM10, NFE2L3, ITFG2, DHRS3, IFI27L2, CAV2, EXT1, EI24, SNAPC1, LOXL3, LCN2, DDX51, PDK3, ABHD3, WDR36, NDUFAF4, EIF4B, MYL9, STK39, TRIB2, LDHB, UFSP2, ANGEL2, TNFAIP2, SLC22A15, SLC16A10, EPM2AIP1, DKC1, SNTB1, POLD3, RPS3, MIS12, CLP1, CD79A, DTWD2, INTS9, MAP3K4, WDR19, RALB, ZNF383, TOR1B, PAAF1, IFIT2, ACAD8, POLR3B, TMED1, MRPL44, POLG, COX6A1, NELL2, CHKA, GBP4, GTF3C1, NDUFB3, ILF3, CTSB, NUB1, NDUFB6, MTMR11, CDKN2AIP, SLITRK4, PAQR4, VCPIP1, DDX19A, POLR1E, SYNE2, ATP6V0E1, RING1, GPR108, CREB1, FYN, DENND4C, PAK1, ATG7, NIPAL3, CENATAC, LYPLA1, SYNJ2, RUNX2, GPBAR1, MAD1L1, CLIC1, TSEN2, DBP, SDHC, BLVRA, MBIP, MYBPH, PLXDC2, CHMP6, PRMT1, ILKAP, TIMP2, PHF21A, DUS4L, SEMA4A, CMTM5, THOC7, ALMS1, SIAH1, XAB2, TK2, BMS1, TPP1, DAZAP2, FANCD2, PTCD2, PCDHGB6, GNG2, VEGFB, TMUB2, MTHFD1L, HLA-DPA1, RYK, EVL, SHKBP1, RPL7L1, ITM2A, AGPAT3, PLEKHB1, SYVN1, PARP2, DDAH2, UBA52, SLFN5, ZFP82, ZNF234, RPS6KC1, HLA-F, CLEC1A, TIMM21, PTPRCAP, STAT1, BTBD6, DDX18, KRIT1, RPAP2, TEX30, FAR2, C19orf25, PIK3CG, CEP350, AIM2, LATS2, EIF4E3, DDIT3, PDCD2L, RBBP5, ITGA2B, TDRD7, POGZ, RPS5, TXK, SRPK1, PIK3AP1, RPL4, UBE2Q2, ZNF805, DHRS12, ELMOD2, CARS2, NICOL1, ZNF266, FUBP3, IFIT1, TSHZ3, TMEM167A, CYBB, URGCP, TCIRG1, FLT3LG, CASP7, ALPK1, KLF13, ZNF263, STOM, TAF1C, IGSF6, RBM5, SCAND1, LAMTOR5, PRPS1, MAN1C1, OGFR, CD300A, EXOSC2, SEMA3E, TCF4, BLMH, VPS37C, AGPAT1, NOL11, TRIM4, CTSK, IFNLR1, CYB5R3, ZHX2, SESTD1, FCGBP, RCN2, HNMT, TAP2, MEFV, RABAC1, GSTK1, DPH2, SPN, LYN, SERTAD3, SLC9A9, AK3, SDAD1, NFX1, SURF1, RAPGEF6, RPS29, CNNM3, KLHDC4, MYC, HERC3, SRGAP2, LAMTOR2, ENY2, GBP2, ATF7IP2, STT3A, PARP10, NUCB1, FOXJ3, PRRC2C, AKTIP, PPP1R13B, CSE1L, TMEM134, CRISPLD2, AFF1, OS9, RASA3, ASGR2, MBLAC2, ZNF831, RASGRP2, ATG3, HSP90AA1, KDM3B, WDR75, DDX1, SLC4A7, SMARCD3, RUVBL1, FAN1, MAGT1, EEF2, SUOX, ZNF696, PSMB2, FTL, DNMT1, RECK, DLAT, NFIL3, LONRF1, MRPL33, FAM13A, PRCP, FHIP2A, ZDHHC12, LPCAT2, CD53, PLEKHF1, PABPC4, STARD3NL, PPAN, WRAP73, TAPBP, DHX30, RHOG, KIF1B, NUDT16L1, TNFSF13B, SCO2, UFM1, PSME1, P2RY8, CHD4, BRSK1, DEPDC5, PPWD1, INIP, RPLP2, PITRM1, NACC2, EEIG1, NUP205, CFD, RBM12B, TCF7, PPP2R5B, STX12, MPDU1, FPR1, SRA1, ORC5, S100PBP, ERICH1, NCOA7, MCPH1, AIF1, REPS2, GFOD1, ANKRD54, NME8, NSUN2, ZNF239, RPL7A, GCDH, TNFRSF25, RHBDF2, IFT38, NUP160, RPS6, CTSA, GPR183, EP400, ANKRD46, OCRL, CLEC2D, F2RL1, RPS6KB1, SIPA1L2, ZNF2, TRIM13, ATP6V1G1, ITPR3, COQ10A, ABCF2, SCARB2, GNRH1, TNPO2, PDZD8, ZNF791, CYB5R1, ZMIZ2, PDIK1L, TMEM164, TBC1D2B, CCR7, ZNF256, SAT2, BTN3A1, METTL16, WIPI1, BRD2, PAFAH1B1, UBASH3A, CEBPB, ARLN, BCL11A, MLKL, PIK3C2B, ARL14EP, AUTS2, DYNLT1, MICU1, IFI6, JAK2, POMP, DDX27, SULT1B1, PPM1G, STEAP3, LARS2, DENND1A, TMEM223, CNIH4, FCHO1, UBTF, ST7, PLCG1, DDX31, P4HA1, SRPRB, MT2A, REM2, ACO1, MAN2A2, STAMBPL1, LANCL1, TSEN54, CEP57, THADA, TBC1D8, NADK, HABP4, LEO1, GABARAP, ARRDC4, MRFAP1L1, TDRD1, ZBTB4, APP, IL17RA, BBS1, SLC35F2, AURKB, HOOK1, SGSM2, MAPK14, CSTF2, CARD11, TP53RK, PPP3CC, SIRPD, ZNF33A, VPS25, DBI, TNRC6B, CD40LG, SUSD3, DEXI, TMEM120A, PSENEN, MYL6, FAM89A, TSPYL1, ITK, ZNF75D, BNIP3, CCDC66, MX2, TRIM28, MKRN2, HPRT1, IRF1, PAFAH2, LCP1, AGMAT, MT1E, TSPO, LPAR6, PLCL1, HDAC4, ATP8B4, CD83, ZNF419, ZNF319, CASP5, PDE7A, ARHGEF7, CETP, SUPT4H1, ANXA2R, TLR8, RPL36, MBD2, MXD3, GUCA1B, CYFIP1, YIPF1, FRMD3, INTS2, KHSRP, COA6, CSPP1, TRA2B, CBFB, BSDC1, ENTPD1, PNKD, ITFG1, TTC19, REXO1, KRT72, ETS1, ANKRD33, FGR, THOP1, ZNF395, TMEM106B, DYNLL2, ABCB1, RPS13, CD28, C2CD5, MAGEE1, GPAM, MRPL9, FNBP1, SYTL3, TC2N, NPC2, NDFIP2, ATR, MGA, CNDP2, AAMDC, SNX20, PRKCD, PYCARD, MTX1, MRPL38, SIDT1, CEP290, PSMB3, RIOK1, TLR7, KCNMB1, THOC1, VAV3, OAS2, EIF4G2, HSPA9, SENP7, PGM2L1, HELZ2, PRKAG1, TGIF1, SCO1, FN3KRP, THOC5, ASAP1, AP3M2, SLC35D2, ANKRD12, SF3B3, TMLHE, PGD, ZC3H4, TJP2, PRKCH, NKIRAS2, YIF1B, KLHL24, ACAD10, RGL1, BDP1, CLEC4E, TMEM177, YWHAH, ALKBH2, GPA33, ZNF346, WDR59, LTB4R, RBM18, MEA1, TIMM17B, DNAJC9, POLR3A, ZNF559, MRPS9, NUP43, LY6E, ESYT2, TRIB1, ASCL2, ZNF331, BLK, GLTP, TYMP, MED23, STX11, ZNF566, PIGH, EML3, EXD2, ZNF823, SLFN13, ADPGK, STMN1, TECR, PACSIN1, GARRE1, TRIM22, PARP3, CLEC4A, ASF1A, SUV39H1, MICB, THEMIS2, TFPT, TMEM179B, ARL2BP, OLFM4, STK3, TGFBR2, PEX5, EIF1AX, ELANE, PSMB9, KIAA0040, LYSMD4, CHMP2B, TTC5, C18orf21, SRSF1, TYROBP, FHL2, HADHB, PELI2, RPL34, C12orf57, IRAK4, PDE3B, IGFBP7, ZNF438, MCMDC2, PMF1, DEDD, GLMN, TBCD, HPSE, NOL6, KDM2B, RPA2, TTF1, GLIPR2, STX10, RAB24, CCND2, HECTD2, TREML1, RGCC, PCYOX1, DTNBP1, RPL13, SCMH1, UBQLN4, BIRC3, ZNF83, ISYNA1, LUC7L, SERTAD1, CREB5, LY9, ZNF398, E4F1, LAPTM4A, FIBP, ANKRD36, RHBDL2, CXCL10, MDC1, RALGAPA1, NANS, PPIH, RBM45, POFUT1, SFXN1, RPS27L, CCDC91, UBR3, B3GALT6, KDM1A, RANBP1, OAF, PHF20, ZNF451, LMNB2, SIRT1, SF3A2, ZNF3, CCR1, ARL1, SLC31A1, HNRNPM, TRIM23, ANKS1A, METTL3, NDUFS4, ZFP3, USP5, RRAS2, SLC22A16, GMFG, CREG1, INTS10, TNK2, CDKN1A, FOXK1, LYRM1, KIAA1191, ZNF302, ZNF786, E2F5, RIGI, NDST1, HLA-DRA, TESK1, ZMYND15, GYG1, GSPT2, KLHL22, CRLF3, CFAP68, SUSD1, GAS6, LY96, RNF125, DNAAF2, SPTLC2, ACOT7, NUMA1, POLD4, YJU2B, TREML2, LPXN, LTA4H, RBBP9, HDAC2, CD36, PPAT, GPR65, GLRX, ABLIM1, MIB1, DESI1, ZNF549, EVI2B, AHSP, LDLR, CKAP4, RCBTB2, WDR41, NMT2, EDC3, CDC23, CCSER2, CDH23, OCIAD1, ZNF544, PSMC4, LONP2, STK38, ATF6, DUSP22, DPH3, COMMD10, BST2, OAS3, RGS19, BRD1, PIGU, ST3GAL1, WDR53, INO80, DSTYK, ZNF830, MEPCE, CYB561, KREMEN1, ZNF385A, SNRK, IFITM1, FOXJ2, GTPBP3, SURF6, JUN, ORC3, DSE, SCNN1D, RPA1, HSPE1, CATSPER1, HSPBAP1, RPL18, ARF3, GCNT1, KDSR, KIFAP3, PILRB, LGMN, NUP85, DERA, TMEM11, CCDC34, KIF20B, ATOX1, FOXC2, CCDC14, MRPL45, TXN, ZFAND2A, SEPHS2, GATA3, MTHFD2, BPI, UBE3C, DDHD2, LAX1, ELP2, LYRM7, ANXA7, HARS2, HSF2, TMEM187, SLC6A12, SLC30A7, HOXC11, SEPHS1, EIF4G3, CA4, KLRB1, HAUS2, LRRN3, BOD1, MED24, ZCCHC14, SLC41A3, ATOSA, NOP58, BRWD1, DSC2, PIK3IP1, FAM222B, TLR4, CEP44, COX7B, SLC27A3, ARRB2, TMEM245, MRPL28, PHLDB3, LPGAT1, ZNF223, RNMT, CTBS, GDE1, SNRNP200, ECI2, DUSP3, WDR48, MAP3K14, TRAF1, TUBB, SLC35E3, ECHDC3, EXOSC8, HNRNPH1, ZNF260, MYD88, FAR1, ARSB, MEGF9, INPP5A, TOP2B, LTA, USP48, EZR, MRPS26, MRPL49, JAK1, XRCC2, USP49, SYTL2, SBF1, PSMA4, ZRANB2, BTLA, RTP4, COQ2, MRPS18B, C4orf33, BAZ1B, DNAJC13, VAMP5, LBH, RCN1, MPRIP, PBX4, GBP1, TNFRSF14, TADA1, LEPROTL1, GAR1, IGFLR1, RRM1, ATP6V1D, TMPRSS15, CDC14A, SERPINB1, POLR1C, FZD1, DORIP1, USP14, KLHL28, SH2D1A, ANKRA2, CHD8, GDPD5, FAM43A, C22orf39, RNF213, GATA2, MBP, GRB2, WDFY1, CAD, DNASE1L1, RASGRP1, MAPKAPK5, NPHP3, MARS2, SLFN12, TSC22D2, CPEB3, TSR1, CFP, RBM6, SP4, NUDT16, GSTM2, MALT1, XPC, CSNK1E, WDR54, TUBD1, PPP1R16B, SAT1, CHCHD5, CFAP418, PITPNC1, PYGO2, PRRC1, CD247, LILRB4, PFAS, SLC26A8, LARP1, TMEM204, SNRNP35, VAMP3, STYXL1, IRF7, NUDT22, PTGDS, CD68, ZBTB5, KCTD3, DYSF, GLB1, FOXO1, EPB41L3, HELZ, IFITM3, ATP1A1, KLHL7, SREK1, USP16, YTHDC1, IGF2BP3, CD33, IKZF1, SAFB2, LTBR, ACER3, XBP1, AASDHPPT, PSIP1, FOSB, CEP15, COMMD9, ST3GAL4, METTL21A, LSM1, VAMP7, RPP38, FRAT1, MCTP1, NLRP1, PYCR2, ZZZ3, COG2, PARP14, SMIM15, GFM1, IL15, TNS3, CTSD, SLC26A11, EMC7, PCM1, CBY1, PREB, ZNF518B, SIRPB1, SLC39A11, SLC67A1, RPS16, ARHGEF11, SRRM1, NLRC4, CARD16, CDC42EP4, TMBIM4, TAF12, ZSCAN18, RAB34, EML4, SAMD9, NOTCH2, DHX16, SNTA1, P2RY13, APOL2, IL16, SPTBN1, ASGR1, UBE2L6, AP3S1, BCL6, TOR1A, MCOLN2, FBXO9, CYSLTR1, IGIP, MAT2A, BUB3, TRIT1, AP3M1, DYRK2, RAD51C, RAB31, BEX4, KLHL27, CTC1, SLC7A7, BBS2, PTPN2, MTRF1L, LFNG, PSAP, TMEM144, IRAK3, ZNF721, LRRC58, UCK2, PAICS, PURB, MGST1, FCN1, TTC32, MAFB, KLHL3, ZNF14, TRAPPC5, ZNF12, TMEM33, NONO, ZBP1, LCMT2, ZAP70, SFI1, NOP14, SMC4, PLBD1, S100A9, C1orf162, PTGR2, SRD5A1, GAS7, ZNF800, CORO1B, CYBA, DCAF15, SKP2, HSPA8, BCAP29, ZNF626, TRRAP, ZNF91, PLEKHG1, NOL8, CALML4, ZNF713, AHSA1, SEMA4F, IFNGR1, NAIP, COX7A2, ZNF7, MORC2, TESK2, XPO4, ETV7, NUP188, CDKN2C, LDLRAP1, PPP1R2, EHMT1, RFXAP, MSRB1, DNAJA3, AGTRAP, CKAP5, DDX3X, TRAF5, ZNF212, RNF31, RAB40B, AURKAIP1, CBR1, SFMBT1, ZSCAN9, TRIM21, MYO3B, RPS23, GMEB1, RASSF6, ZNF827, ZNF30, APOL3, OSBPL7, RPS6KA2, IFITM2, GNPDA2, VPS9D1, RPL26L1, TRAFD1, AK1, SIL1, FAM168B, SLC4A5, BCL11B, CCNB1IP1, SPRY1, CALCOCO2, TCTN3, KHDRBS1, ASMTL, ARID2, SUPT16H, BTN2A2, OAS1, CCT7, NXF1, TCFL5, LMBRD1, TUBE1, BAD, ANXA2, CCR6, CD300LF, PLEKHA1, RPL3, KCTD20, IMPDH2, NDUFV1, HEMK2, PTGER4, BST1, VHL, AP1S1, BIN1, NMNAT1, ABHD16A, PDCD4, PLSCR1, STAT2, RILP, ZCCHC3, SLC25A4, ANKDD1A, PSORS1C1, RAB7A, IRAK1, AGL, DDB1, CLPTM1L, KLHDC2, PAQR8, RBM4B, GTF3C3, AKAP11, NFYB, MX1, OVGP1, CYTH1, PFKFB4, CD6, CAMSAP1, ERLIN2, DACH1, AKR1B1, UBE2O, HPS4, PGGT1B, CENPN, CLK2, HNRNPA0, TSPAN3, PHF10, ADA, CIAPIN1, COG1, STAB1, CYB5B, CCDC127, TBC1D10C, HSP90AB1, SLC38A1, PHF11, LARP7, PTPRO, ADAMTSL4, PROS1, DDX24, CTLA4, CTPS2, SLAMF1, EPSTI1, PCED1B, CYB5R4, C1orf54, SUN2, FUT7, CEP104, TULP4, GCH1, ISG15, CXXC5, SRGN, ALG9, BRI3, PRELID1, CHMP5, CFH, GIMAP5, NMI, ZNF337, LILRB2, NDUFA7, CEP41, SYNJ2BP, KLHL9, COQ6, CSTA, CEBPZ, PPP1R3D, APH1B, PRR13, ICOS, RPLP0, LSM10, EMC6, RAB8A, TMBIM6, CKLF, MAK16, AAK1, CLEC16A, ATM, EXO5, BHLHE40, CPNE8, LAT2, CTCF, VEZF1, ADAR, C5, NKRF, TEX10, COPS7A, POLE3, CLEC2B, PHAF1, HLCS, LPAR5, TRNAU1AP, MOV10, IFI16, YIPF2, TLR5, ZNF264, SPOP, FBN2, PTPN22, MTA1, IQCB1, STK17B, SCLT1, QRICH1, UTP15, ELP3, CRYZ, MSANTD2, KIAA0319L, BCKDK, SH3PXD2A, GRPEL2, HK3, PGRMC2, CDK5RAP1, C12orf76, HTATIP2, ERP27, SLC35F6, COX5B, DNAJC24, HSPH1, C9orf72, DCP1A, USP13, SLC24A4, PCBD1, PPRC1, OSCAR, CRY1, NDUFAF3, KLF12, MGAT4B, AXIN2, FBXO6, GIMAP4, BRMS1, ERAL1, GRAP, NAA35, SLC7A6, CTIF, GSDMD, PCYT2, TMSB10, TRAP1, HNRNPU, BLZF1, AGPAT2, TUBGCP4, LIMK2, SYMPK, ZNF682, APPL2, VCAN, ITPKB, L2HGDH, PHF14, ZBTB7B, SMUG1, NUP107, LMNB1, WRN, PRNP, ZNHIT6, SLC10A3, MYOF, EVA1B, SRP68, D2HGDH, PML, HERC1, PILRA, ACSS1, FAM217B, ACTA2, MS4A6A, MCU, FYCO1, BTG1, ITM2C, PRPF4, GOT2, ESYT1, SIN3A, GAS2L1, MFSD11, MRPS27, TCF25, RALGDS, ASB1, TIPE2, TRMT11, ARSA, GP9, NCKAP1L, SLC46A2, TMEM43, CHD9, TRAM1, CNOT6, PKIA, RAB32, MVP, CCT6A, DTWD1, SLC25A26, CD63, XPO1, FGL2, KIAA0930, TMEM127, CAMP, ADAP2, HHEX, TMEM207, OXNAD1, DDX56, HLTF, SUN1, LILRA5, SDHB, SESN1, ACTMAP, KPNA6, CD3E, UBA3, SAAL1, MVB12A, TSPAN4, CD300C, TMEM219, NDUFA1, LAMA5, CD7, S1PR1, FUCA2, ASPHD2, CPVL, RNF34, CXCR5, PVRIG, CD14, MEF2D, CEACAM1, ANKRD11, P2RX7, LAMTOR1, TBC1D2, SMAD3, LILRA6, MUSK, ANKZF1, SLC50A1, DRG2, ZNF211, ATP6V0A2, YAF2, CLTB, PARP9, DDX50, RNF216, RIPK3, SMYD4, RPL13A, PURA, CEBPD, CLIC3, CD79B, PAXBP1, SMARCAD1, LAP3, ACP2, EEF2K, TMEM243, FLVCR2, FKBP1A, MCM3, MGST2, SELL, DAAM1, RPL14, CALM1, MRPS6, FAM209B, DHX9, FCER1G, POMT1, ZFP36L2, STX3, ZNF529, CTRL, SNRNP40, CTSZ, ARMC1, IFI44, CCR3, RFTN1, EDEM2, PAQR3, CAPZA2, RBM26, ZNF275, CASP1, NAGK, TTLL3, POLR2D, PCNT, ID3, MSRB2, TTC3, S1PR3, STRIP2, NPAT, CASP4, ROPN1L, CHST12, ABCE1, SH3GLB1, LSM5, SRBD1, FBXO31, TPM3, MIS18A, EPC1, DDX47, ZCCHC8, LRRK2, ARCN1, ZMYND19, ALKBH5, EIF4A2, TTYH3, PEBP1, RAB22A, ZNF500, RERE, RORA, PTPN7, CHCHD1, MYPOP, RPL5, PNPT1, ACTL6A, LCK, TMC6, GFUS, CDS2, SPOCK2, CIAO1, GRN, ZBTB9, LRCH3, UBE2W, HERC5, ZNF577, FAHD1, IFI30, ZNF548, CLEC4D, CD3D, ZNF324, SLC48A1, MPZL2, IFIT3, PELO, TMEM208, GGA2, ZNF76, IBA57, EGR3, FAM162A, ZMAT5, PARP15, ARG1, PWP1, ACVR1B, P2RY10, NOC3L, GTF3C2, ZNF227, RPL32, PBXIP1, BEX2, SLC6A13, JTB, JKAMP, REV1, GNB2, LCLAT1, TCERG1, APOBR, TRIM32, LONP1, CDK13, SERPINA1, FUT4, PRPF8, DCAF16, EIF4E2, PANK2, CUL4A, DHRS7B, POGLUT1, MMS19, NLRC5, PSTPIP2, PRPF3, SNX25, METTL9, CYP2R1, PAN3, SNAPC5, ABCC3, ZNF426, NUDT18, PTK6, COBLL1, ATG10, DDX39A, LEF1, ZWILCH, C2orf76, TBC1D4, CHST7, C1RL, DEFA4, PSMB10, APPBP2, SHISA5, IRF9, NKTR, TUBB4B, NAGA, PSMA6, ASAH1, TNFSF10, NAA16, GSK3B, SPATS2L, ACD, SORT1, TAPBPL, AQR, ANKRD10, SBF2, CTPS1, WDFY3, UNC119, REC8, MCM7, MARCKSL1, SAMHD1, WDR74, CCDC146, CDK20, RNF13, DNAJC30, LMO2, PDCD7, POC5, BCL2L2, HECTD1, CD2BP2, IFIH1, PRRG4, ISG20, PLOD2, RPUSD4, ZNF195, CDKN2D, DPYD, USP47, WDR6, ADIPOR2, OCIAD2, ZNF671, TBC1D10B, PTPRE, ZFPM1, DDX42, GBGT1, CERK, PREPL, RNASE2, GPR68, ACSS2, OSGIN2, TUG1, GBP5, ZNF565, PCMT1, ASTE1, FTSJ1, GDAP2, NCOA5, RNASE4, OSBP, RBCK1, CAMK1D, C2orf42, IDH1, DHX58, ZNF345, HIP1R, EEF1G, DBNL, TMEM59, DDX60, SP110, EIF4A3, TSPAN9, ARHGEF1, FEZ2, RABL6, DDX23, NUP88, FBXL5, TIMM8B, TMEM156, TRMT13, SEC62, MED1, FLNB, DENND6B, SAP30, VNN1, SMARCB1, RNASEL, MTX3, RENBP, NT5E, NAT10, MXD4, CD8A, SIGLEC5, ZNF235, ATRIP, LYAR, WRAP53, ZBED4, GFI1, TRMT5, STAT4, NR1H3, USP3, USP11, RDH13, DTX3L, CMSS1, ZNF789, SLC5A6, IL7R, NCOA3, INTS15, BFAR, SPTSSA, IPO9, PANK4, TAMM41, EPHA4, PSME2, LNX2, SLC25A22, TMEM41B, ATP1B1, SMG8, ID2, PIGF, GOT1, NSUN4, EVI2A, ISCA2, TRAT1, HCFC1, FAS, DGKA, CUL1, RILPL2, COPS8, FASTKD4, CD96, TGDS, BTG2, GLCCI1, SH3YL1, PRPF31, IL21R, SKIC3, SYPL1, FAH, SEC16A, EPG5, RPS6KA5, FNBP4, SNRNP70, ACOT9, ADNP, EBF1, SAMD9L, COG6, NSUN3, BCOR, RAB33A, SUPV3L1, NFE2, ANKRD22, SPRYD4, AASDH, NOP56, ZNF75A, TSC1, KLHDC8B, AP5B1, POLRMT, DOCK10, CHMP2A, MTO1, CXCR1, CBX7, TMEM167B, VDAC1, EOMES, DECR1, UTP6, CD5, HEMGN, CTNNA1, DNAJB1, FBL, TBP, UBE2C, SRRT, LY6H, CTDSPL2, NEU1, GPX7, NPRL2, MIOS, MTFP1, ENO3, TOB1, S100A13, RPS4X, TIMM44, LRRC47, TDP1, MFNG, FAM220A, FFAR2, NECAP1, CSF2RB, RHEB, RSAD2, CD163, LPIN1, EFCAB14, KANSL3, F2R, USB1, HAUS4, TMEM141, MPHOSPH8, MTSS1, FBLN5, PTEN, CNST, ZNF134, SLTM, CHMP7, EIF3L, ASPRV1

Column: fcimb-12-1010771.nxml--DEG
Caption: that particular gene. A total of 33 genes showed association with TB-related SNPs ( **Table 6**)  List of DEGs proximal to TB-associated SNPsABCB1ACSS1ACTA2BLKCCR7CD5CD6CIRBPCOX19CSTAENTPD1FASFBXO31GBP2GBP5GMFGHLA-DPA1KIF1BLAP3MDC1MICBOAS1PBX4PGDPSMB10PSMB8PSMB9SCO2SP110TAP1TAP2TIMM10WDR6
Genes (33): CCR7, PSMB9, CIRBP, SP110, FBXO31, PSMB10, TIMM10, MICB, PGD, MDC1, ABCB1, TAP2, PBX4, CSTA, GBP5, ACTA2, GMFG, LAP3, FAS, CD6, OAS1, HLA-DPA1, BLK, GBP2, KIF1B, ENTPD1, COX19, TAP1, ACSS1, CD5, SCO2, WDR6, PSMB8
